Paper: PMC4578259 (part 2 of 2)
Gene lists read by software from the paper's tables and supplementary files (Rummagene). Names were converted to human gene symbols, whatever the organism studied; row order is not kept.

Column: 13073_2015_209_MOESM1_ESM.xlsx-Table_S9-Table_S9_Extreme_methylation_estimates
Genes (1929): AACS, AADACL2, AAK1, AAMDC, AANAT, AARD, AARS2, AATF, ABCA3, ABCA4, ABCA6, ABCB10, ABCC10, ABCD3, ABHD12, ABHD14A, ABHD8, ABL2, ABLIM3, ABTB3, ACADM, ACADSB, ACAN, ACER1, ACKR1, ACOT11, ACOT6, ACOT7, ACOX3, ACP4, ACSF3, ACSL3, ACSS1, ACTN3, ACTR3, ACYP2, ADAM12, ADAM23, ADAMTS12, ADAMTS13, ADAMTS17, ADAMTS18, ADAMTS2, ADAMTS9, ADAMTSL1, ADAMTSL2, ADAMTSL3, ADAP1, ADCK2, ADCY9, ADGRB1, ADGRD1, ADGRE2, ADGRF3, ADGRF5, ADGRL3, ADK, ADORA1, ADORA3, ADPRH, AEBP1, AEBP2, AFAP1L2, AFDN, AGAP3, AGER, AGL, AGPAT1, AGPAT3, AGRN, AGXT, AHNAK, AIFM3, AIG1, AIMP1, AIRIM, AJAP1, AKAP13, AKAP6, AKAP9, AKR1C2, AKR1C4, AKR7A2, AKT1, ALDOB, ALG10, ALG1L2, ALG9, ALKAL2, ALKBH6, AMACR, AMDHD1, AMMECR1L, AMTN, AMY2A, AMZ1, ANAPC2, ANK1, ANKLE2, ANKRD11, ANKRD13A, ANKRD30BL, ANKRD35, ANKRD55, ANO10, ANO7, ANTXR1, ANXA2, AOAH, AP1M2, AP3B2, AP3D1, AP5Z1, APAF1, APBA1, APBA2, APOA4, APOBEC3C, APOL2, ARHGAP15, ARHGAP18, ARHGAP22, ARHGAP26, ARHGEF12, ARID1B, ARL3, ARMS2, ARNT2, ARPC3, ARRDC5, ARV1, ASAH2, ASAP1, ASB1, ASIC1, ASXL2, ATAD1, ATAD2, ATCAY, ATE1, ATF7IP, ATG101, ATG4B, ATG7, ATIC, ATOSA, ATP10A, ATP10B, ATP11A, ATP1A4, ATP2A3, ATP2B4, ATP2C2, ATP4B, ATP6V1B1, ATP9B, ATXN1, ATXN3, ATXN7, ATXN7L1, AURKC, B3GALT1, B4GALNT3, B4GALNT4, B4GALT6, BAIAP2, BAIAP2L1, BANF2, BANP, BAZ2B, BBS9, BCL2L14, BDH1, BEND3, BHLHE40, BICD2, BIN3, BIRC3, BLOC1S1, BLVRA, BMP6, BMP8B, BNIP3, BOC, BPGM, BPIFB2, BRD2, BRF1, BRME1, BRMS1, BSG, BSN, BTN3A2, BTNL8, BTNL9, BUB1B, BUD23, C14orf119, C1GALT1, C1QTNF12, C1QTNF7, C1R, C1orf105, C1orf52, C1orf54, C1orf56, C1orf94, C2CD5, C2orf66, C2orf69, C4orf46, C4orf50, C6, C6orf15, C6orf163, C8orf48, C8orf58, CA12, CACNA1C, CACNA2D4, CACNB2, CACNG1, CACUL1, CADPS2, CAGE1, CAMK1D, CAMK2B, CAMK2G, CAMK2N1, CAMKK1, CAMTA1, CAPN15, CAPN8, CAPZA2, CAPZB, CARD11, CARD14, CARS1, CASP7, CASQ2, CASR, CASZ1, CATIP, CATSPERG, CAV1, CAVIN1, CBFA2T3, CBR1, CBS, CBX7, CCDC110, CCDC122, CCDC148, CCDC170, CCDC172, CCDC185, CCDC3, CCDC40, CCDC57, CCDC66, CCDC7, CCDC78, CCDC85C, CCHCR1, CCKAR, CCNL2, CCNO, CCNY, CCR5, CCR6, CCS, CD3G, CD4, CD81, CDC14A, CDC42BPB, CDH23, CDH4, CDH5, CDHR5, CDIN1, CDK15, CDK18, CDK5RAP2, CDKAL1, CDSN, CDX1, CDYL, CEACAM18, CEACAM20, CEMIP, CENPF, CEP112, CEP128, CEP170B, CEP57L1, CEP72, CFAP126, CFAP52, CFAP74, CFAP96, CFHR3, CGNL1, CHAF1B, CHCHD6, CHGA, CHID1, CHLSN, CHMP6, CHSY1, CIAO3, CIDEC, CIMIP5, CIROZ, CIT, CIZ1, CLCN7, CLDN10, CLDN15, CLDN4, CLEC16A, CLEC4D, CLEC5A, CLIC1, CLMB, CLMN, CLPTM1, CLPTM1L, CLRN1, CLSTN2, CLYBL, CMSS1, CMTM1, CMTM8, CNIH3, CNKSR3, CNN2, CNOT6, CNST, CNTN4, CNTNAP2, CNTNAP5, COG5, COL11A1, COL11A2, COL18A1, COL22A1, COL23A1, COL28A1, COL4A3, COL5A3, COL6A2, COL6A3, COL6A5, COL9A3, COMMD7, COMP, COP1, COPB1, COPS7A, COPS8, COQ3, COX4I2, CPA4, CPA6, CPAMD8, CPLANE2, CPLX2, CPNE7, CPNE9, CPO, CPQ, CPXM2, CR1L, CRAMP1, CRB2, CRISP3, CRLS1, CRMP1, CRP, CRPPA, CRYBA4, CRYBG3, CRYGN, CST9L, CSTF1, CTBP1, CTDP1, CTDSP2, CTNNA2, CTRB1, CUL3, CUX1, CXCL17, CXCR1, CYB5B, CYCS, CYFIP2, CYP2A7, CYP2F1, DACT2, DAGLA, DAPK1, DBH, DCAF11, DCHS2, DCLK1, DCP2, DCPS, DCUN1D2, DDB2, DDR1, DDX42, DDX47, DDX59, DEAF1, DECR2, DEF8, DEFA5, DEFB114, DEFB124, DEFB128, DENND2A, DENND6A, DEPDC5, DERL3, DFFB, DGKH, DGKI, DGKQ, DGUOK, DHX16, DHX37, DIDO1, DIP2C, DIPK1B, DIPK1C, DLX4, DMBX1, DMTF1, DNAAF8, DNAH17, DNAH2, DNAH9, DNAJA3, DNAJB13, DNAJB6, DNAJC25, DNAJC5, DND1, DNHD1, DNM1, DNM3, DOC2A, DOCK1, DOCK5, DOK7, DPH1, DPYSL3, DRICH1, DSE, DTD2, DTHD1, DTNB, DTX1, DTX2, DTX4, DUOX1, DUSP22, DUSP3, DYDC1, DYNC2H1, DYNC2I1, DYNLL1, DYNLT5, DYRK2, DYRK4, DZIP1, EBF3, EDNRB, EEA1, EEF1D, EFCAB11, EFEMP1, EFHB, EFHD2, EFNA2, EID2, EIF2S2, EIF3A, EIF3B, EIF3E, EIF3F, EIPR1, ELK3, ELMO1, ELMOD1, ELSPBP1, ENPP7, ENTPD2, ENTPD3, ENTPD7, EOGT, EPAS1, EPB41L2, EPB41L5, EPC1, EPHB1, EPHB3, EPHX1, EPPK1, ERAL1, ERC2, ERCC3, ERCC6, ERICH1, ERLIN1, ESPNL, ESR1, ESRRB, ESRRG, ESYT2, ESYT3, ETFB, ETFRF1, ETNK2, ETV3, ETV5, ETV7, EVA1A, EVI5, EVPL, EXD3, EXOC3L2, EXOC4, EXOC7, EXT1, EYA4, F10, F7, FAAH, FAAP24, FABP12, FABP5, FAM110A, FAM114A1, FAM114A2, FAM120B, FAM149A, FAM170B, FAM174A, FAM184A, FAM187B, FAM193B, FAM20C, FAM222B, FAM227B, FAM234A, FAM47E, FAM81B, FARP1, FARS2, FASN, FAT1, FBLN5, FBN1, FBN2, FBXO11, FBXO27, FBXO28, FBXO3, FBXO6, FBXW12, FCGBP, FCGR3B, FER1L6, FERMT1, FEZ2, FGF11, FGFR2, FGFR3, FGR, FHAD1, FHIP2A, FHIT, FIGN, FLACC1, FLRT2, FMN2, FMO1, FMO4, FMOD, FN3K, FNDC3B, FOLR1, FOXK1, FOXK2, FOXN3, FOXO1, FOXRED2, FRAS1, FRMD4A, FRRS1, FSTL1, FSTL5, FUT2, FXN, FXYD1, G6PC2, GAA, GAB2, GABRA2, GABRB1, GABRB3, GABRG3, GABRP, GAD1, GALNS, GALNT1, GALNT10, GALNT2, GALNTL5, GATAD2A, GCC2, GCNT2, GCNT4, GCNT7, GCSAM, GDNF, GDPD4, GFOD1, GFPT2, GFRA3, GFUS, GID8, GIMAP1, GIMAP8, GIT2, GJC2, GK3, GLI2, GLI4, GLIS2, GMCL2, GMDS, GMEB2, GNA11, GNA12, GNA15, GNAS, GNG7, GNRHR, GOLGA3, GOLGA4, GOLGA6L6, GOLGA8A, GP5, GP6, GPC1, GPC5, GPIHBP1, GPM6A, GPR158, GPR160, GPR176, GPR35, GPR37, GPR55, GPR63, GPR78, GPR83, GPR87, GPR88, GPRIN1, GPSM3, GRAMD1B, GRAMD2B, GRAMD4, GREB1, GRHL2, GRIA4, GRID2, GRID2IP, GRIK4, GRIK5, GRIN2D, GRIP1, GRK1, GRK5, GRM4, GRM5, GSDMD, GSDME, GSTM1, GSTM5, GSTT1, GSTT4, GTF2IRD1, GTPBP4, GUCY2C, GULP1, GYPA, GZMK, GZMM, H4C13, H4C4, HADHA, HARS2, HBE1, HDLBP, HEATR4, HEPHL1, HERC2, HEXD, HHLA1, HIGD1B, HIPK1, HIPK2, HJV, HK1, HK2, HLA-C, HLA-DOB, HLA-DPA1, HLA-DQA1, HLA-DQB1, HLA-DRA, HLA-DRB1, HLA-G, HLX, HMOX2, HOOK2, HOPX, HOXA3, HPX, HRAS, HS3ST3A1, HS6ST1, HSD17B1, HSD17B13, HSD3B2, HSF1, HSF2BP, HSPA12A, HSPA1L, HSPB7, HSPG2, HTR1F, HTR2A, HTT, HYDIN, HYOU1, ICA1L, IFFO1, IFFO2, IFI16, IFI27, IFNL2, IFNLR1, IFRD1, IGF1R, IGF2BP2, IGF2R, IGLON5, IGSF21, IGSF3, IGSF9B, IKBKE, IKZF5, IL12RB1, IL15RA, IL17REL, IL18RAP, IL1R1, IL20RB, IL32, IL38, IL5, IL6R, INF2, INPP4B, INPP5A, INSC, INSL4, INSL6, INTS1, INTS14, IQCE, IQCF2, IQCH, IRGM, ITGA1, ITGA11, ITGA7, ITGA8, ITGAX, ITGB2, ITGB5, ITGBL1, ITPA, ITPR3, JAK2, JAM3, JARID2, JCAD, JHY, JPH3, JRK, KALRN, KANK3, KANSL1, KCNC1, KCNH1, KCNH6, KCNIP1, KCNK12, KCNK15, KCNK16, KCNMA1, KCNN4, KCNQ1, KCNQ4, KCNQ5, KCNT1, KCNV2, KCTD11, KCTD16, KDM5B, KHDC1, KIAA0753, KIAA1217, KIAA1614, KIF17, KIF21B, KIF26A, KIF26B, KIF3C, KIF9, KIR3DL2, KLC1, KLHDC4, KLHL17, KLHL30, KLHL35, KLK5, KNDC1, KPNA7, KRT1, KRT10, KRT13, KRT82, KRTAP1-1, KRTAP10-11, KRTAP12-4, KRTAP27-1, KRTAP3-3, KRTAP4-8, KRTAP5-7, KRTAP9-9, L3HYPDH, LAMB1, LASP1, LCE1B, LCE1C, LCE1D, LCE3A, LCLAT1, LCP1, LDHC, LENG8, LGALS3, LGALS7, LGALS8, LGI3, LGR4, LGR6, LHFPL2, LHFPL6, LHX6, LIG4, LILRA3, LILRA6, LIMS1, LIMS2, LIPG, LLGL2, LMF1, LMO7, LMX1B, LNX1, LOC391322, LPA, LPIN1, LPP, LRCH1, LRIT2, LRMDA, LRP1B, LRP8, LRPAP1, LRRC10, LRRC43, LRRC47, LRRC73, LRRTM4, LRWD1, LSM1, LSM5, LY6D, LY6E, LY75, LY9, LYNX1, LYPD4, LYPD5, LYPLA2, LYZL6, MACF1, MACO1, MACROD1, MAD1L1, MAEA, MAFK, MAGI1, MAK16, MAML2, MAN1B1, MAN2A1, MAN2B1, MAP2, MAP2K3, MAP2K6, MAP3K5, MAP6, MATN1, MBOAT7, MCC, MCF2L, MCHR2, MCM8, MCMDC2, MCPH1, MCTP2, MDGA1, MEAK7, MED27, MEGF6, MEOX1, MEOX2, MEPE, MESP2, MET, METAP2, METTL22, METTL5, MFAP2, MFAP3L, MGAT5, MGMT, MGRN1, MICA, MICB, MINDY3, MIP, MKKS, MKS1, MLANA, MLF2, MLH1, MLLT1, MLN, MMEL1, MMP16, MMP24, MMP27, MMP28, MOB4, MOG, MORN5, MOV10, MPHOSPH6, MPP7, MPPED1, MPPED2, MRFAP1, MRGPRG, MRGPRX1, MRGPRX2, MROH7, MRPL1, MRPL15, MRPL21, MRPL3, MRPS10, MRPS25, MRPS27, MRTFB, MRTO4, MS4A15, MS4A4A, MSANTD1, MSH2, MSH5, MSLN, MSRA, MT2A, MTCL2, MTHFD1L, MTMR14, MTUS2, MUC21, MUC5B, MUCL3, MUS81, MUSTN1, MVB12B, MVD, MYADML2, MYBBP1A, MYBPH, MYCBP, MYEOV, MYH10, MYH11, MYH14, MYH15, MYLK4, MYO10, MYO16, MYO18A, MYO1D, MYO1F, MYO7B, MYO9B, MYOC, MYOG, MYOZ3, MYPOP, MYRIP, MYT1, NADK, NAGA, NALF1, NANOS3, NAP1L5, NARF, NAT14, NAV1, NAV2, NBL1, NBPF4, NCALD, NCBP1, NCKAP5, NCLN, NCMAP, NCOA1, NCOA2, NCOA7, NCOR2, NCR2, NCS1, NDRG1, NDUFA10, NDUFA2, NDUFA6, NDUFAF1, NDUFB4, NECAB2, NECAB3, NECTIN1, NEDD4L, NEGR1, NEIL1, NEK1, NELFE, NEURL1B, NEURL4, NFATC1, NFE2L1, NFIC, NGEF, NHLH2, NID2, NINJ2, NIPAL4, NLRP14, NLRP4, NLRP6, NLRX1, NME6, NME8, NMNAT2, NMNAT3, NMUR1, NOC2L, NOD1, NOTCH1, NOTCH4, NOXRED1, NPAS3, NPL, NPLOC4, NPR1, NPSR1, NR1H4, NR1I2, NR2C2AP, NR5A2, NRAP, NRGN, NRIP1, NSMCE1, NSMCE4A, NT5DC3, NT5M, NTM, NTN1, NTNG1, NTPCR, NUBP1, NUDCD1, NUDT1, NUDT9, NUP54, NVL, NXN, NXNL1, NXPE1, NXPH2, OBSCN, OCA2, OGFR, OLFML3, OPRM1, OR10K1, OR10P1, OR11A1, OR12D3, OR14C36, OR2A5, OR2AG1, OR2G6, OR2V2, OR2W3, OR4D1, OR52B4, OR52L1, OR52M1, OR52N5, OR5A1, OR5B17, OR5H15, OR5T3, OR6C1, OR6K6, OR6N2, OR6P1, OR6Y1, OR8A1, OR8K1, ORAI2, OSBPL10, OSBPL5, OSBPL9, OSCAR, OSGIN1, OTUD4, OVGP1, P3H1, P3H2, P4HA1, PACRG, PACS2, PACSIN2, PADI2, PADI4, PADI6, PAIP1, PALLD, PALM, PANX3, PAQR4, PAQR6, PARD3B, PARP10, PARP11, PARP12, PASK, PATJ, PBX1, PBXIP1, PCBD1, PCDH12, PCDHGA1, PCGF3, PCNT, PCNX1, PCNX2, PCNX3, PCSK4, PCSK6, PCSK9, PDE11A, PDE7B, PDE9A, PDGFA, PDGFD, PDHB, PDHX, PDIA6, PDIK1L, PDLIM1, PDLIM3, PDLIM4, PDLIM5, PDZD2, PDZRN3, PEAR1, PECAM1, PECR, PELI2, PFKP, PGAM5, PGAP6, PGGHG, PHACTR2, PHACTR4, PHF21B, PHF23, PHYKPL, PI4KA, PIAS4, PIBF1, PID1, PIDD1, PIK3CD, PIK3R2, PIK3R5, PINX1, PIP, PIP4K2A, PIWIL1, PIWIL2, PKD1L2, PKDREJ, PKNOX2, PKP1, PLA2G2A, PLA2G4E, PLA2G4F, PLBD2, PLCH1, PLCZ1, PLD1, PLD3, PLD4, PLEKHA7, PLEKHB2, PLEKHG4B, PLEKHS1, PLK5, PLOD1, PLPP1, PLPP4, PLSCR2, PLVAP, PLXNA2, PM20D1, PMF1, PMP2, PNLIPRP2, PNPLA7, POLA2, POLE, POLR1B, POLRMT, POTEA, POU2F3, POU5F1, POU6F2, PPFIA1, PPFIA4, PPIAL4A, PPM1B, PPP1R13B, PPP1R1B, PPP1R36, PPP2R2D, PPP2R3A, PPP2R5C, PPP2R5E, PPP5C, PRB3, PRC1, PRDM10, PRDM15, PRDM16, PRELID3A, PRG2, PRICKLE2, PRKACG, PRKAR1B, PRKCA, PRKCH, PRKG1, PRKG2, PRKN, PROM1, PROZ, PRPF38B, PRSS53, PRXL2A, PSD, PSD3, PSD4, PSG11, PSG4, PSMA7, PSMB9, PSMF1, PTDSS2, PTGDR, PTGER1, PTGER3, PTGFRN, PTGR1, PTH, PTH1R, PTPN14, PTPN20, PTPN3, PTPRH, PTPRK, PTPRN2, PTX4, PUS7, PWWP2B, PXDN, PYCR3, PYROXD1, PYROXD2, QRICH2, QTGAL, R3HCC1L, RAB19, RAB1A, RAB29, RAB30, RAB36, RAB3B, RAB40B, RAB40C, RABGAP1L, RABL6, RAD51AP2, RAET1G, RAI1, RALYL, RAMAC, RAMP3, RANBP3L, RAPGEFL1, RARB, RASA3, RASGRF2, RAVER1, RAX2, RBBP5, RBFOX3, RBM14, RBM19, RBM22, RBM28, RBM33, RBMS1, RBMS3, RCAN1, RCN2, RCVRN, RD3, RECQL4, REEP5, REG1A, REG4, RELN, RERE, RET, RETNLB, RETREG1, RFC3, RFLNA, RGL2, RGS1, RGS12, RGS14, RGS3, RGS7, RHBDF1, RHOT2, RHPN1, RIMBP2, RIN1, RIPK1, RMDN2, RNASE4, RNF13, RNF144B, RNF183, RNF216, RNF39, RNFT2, ROCK2, ROPN1L, ROR1, RORA, ROS1, RPE, RPGRIP1, RPH3AL, RPL17, RPL21, RPL36AL, RPL9, RPP21, RPS13, RPS24, RPS6KA2, RPTOR, RRM2, RRP1B, RSPH10B, RSPH6A, RUVBL2, RXRB, S100A11, S100A14, SAMD7, SAP25, SARDH, SBK2, SCAPER, SCARA3, SCGB1A1, SCN1A, SCN4B, SCN5A, SCNN1B, SCNN1G, SDCBP, SDK1, SDS, SEC14L1, SEC14L5, SEC16A, SEC23A, SEC24B, SEL1L2, SELE, SELENOK, SEMA3C, SEMA4D, SERINC3, SERPINA1, SERPINA10, SERPINA5, SERPINB11, SERPINB6, SERPINB9, SERPINE2, SETD4, SETD6, SFMBT1, SFSWAP, SFXN1, SGCE, SGIP1, SGMS2, SGSH, SGSM2, SH2D1B, SH2D3C, SH2D4A, SH3BGRL2, SH3BP5L, SH3GL1, SH3PXD2A, SH3RF1, SH3TC1, SH3TC2, SHBG, SHF, SHISA2, SHPK, SIDT1, SIGLEC1, SIGLEC14, SIGLEC5, SIM2, SKA3, SKP2, SLC10A1, SLC10A7, SLC11A1, SLC12A5, SLC12A7, SLC12A8, SLC16A4, SLC17A1, SLC17A9, SLC1A2, SLC1A6, SLC22A11, SLC22A2, SLC22A23, SLC23A2, SLC25A13, SLC25A21, SLC25A24, SLC25A37, SLC26A11, SLC28A1, SLC2A8, SLC2A9, SLC31A1, SLC35E2B, SLC35F1, SLC36A3, SLC37A1, SLC37A4, SLC38A10, SLC38A4, SLC38A7, SLC39A14, SLC39A8, SLC43A2, SLC44A4, SLC45A2, SLC45A4, SLC47A2, SLC4A2, SLC66A2, SLC6A18, SLC6A19, SLC6A5, SLC7A1, SLC7A5, SLC7A8, SLC9A1, SLC9A2, SLC9A3, SLC9C1, SLCO2B1, SLCO4A1, SLFN11, SLIT3, SLN, SLX9, SMAD3, SMAD6, SMAD7, SMCO3, SMIM21, SMIM43, SMPD1, SMTNL2, SMYD3, SND1, SNORC, SNPH, SNTG2, SNTN, SNX15, SNX6, SOHLH1, SORBS2, SORCS1, SOS1, SP6, SP7, SPACA7, SPAG1, SPAM1, SPATA1, SPATA22, SPATC1L, SPATS2L, SPDEF, SPDYA, SPECC1, SPG7, SPNS2, SPPL2B, SPRED2, SPRR2B, SPSB1, SPTB, SPTBN2, SPTBN4, SPTLC2, SRARP, SRBD1, SRC, SRRM4, SRSF9, SSC4D, SSMEM1, SSUH2, ST6GALNAC2, ST7, STAB2, STARD7, STEAP3, STEAP4, STK10, STK25, STK32A, STK39, STMN2, STMN3, STN1, STON1-GTF2A1L, STRA8, STRN, STT3A, SULF2, SUN1, SVIL, SVIP, SYCE3, SYN3, SYNE1, SYNE2, SYNE3, SYNJ2, SYNM, SYT8, SYT9, SYTL3, TAFA2, TAFA5, TAGLN3, TALDO1, TANC1, TAP2, TAS2R1, TAS2R5, TAS2R60, TBC1D1, TBC1D22A, TBC1D26, TBC1D32, TBC1D4, TBCD, TBXT, TCEA2, TCERG1L, TCF12, TCF7L1, TCTN3, TDG, TEAD3, TECTA, TEKT4, TEKT5, TENM4, TENT4A, TESC, TESK1, TEX36, TFG, TGFB3, TGFBI, TGFBR3, THBS1, THG1L, THSD7A, THUMPD1, TIMCC, TIMP2, TLE4, TLE5, TLL1, TLN2, TLR2, TLR6, TM9SF1, TMC3, TMC5, TMC7, TMCO6, TMED6, TMEM114, TMEM119, TMEM132B, TMEM14C, TMEM165, TMEM184A, TMEM190, TMEM200A, TMEM201, TMEM213, TMEM225, TMEM237, TMEM40, TMEM44, TMEM51, TMEM81, TMEM87B, TMEM95, TMPRSS4, TMPRSS7, TNFAIP8, TNFRSF17, TNFRSF1A, TNFRSF8, TNFSF13B, TNFSF8, TNFSF9, TNIK, TNNI2, TNNI3, TNP1, TNP2, TNR, TNS1, TNS3, TOM1L1, TOP1MT, TOR3A, TOX2, TP53INP2, TP53TG5, TP63, TP73, TPK1, TPO, TPPP, TPSG1, TPX2, TRA2A, TRANK1, TRAPPC12, TRAPPC9, TREH, TREML1, TRIAP1, TRIM10, TRIM2, TRIM24, TRIM26, TRIM27, TRIM41, TRIM62, TRIM7, TRIML2, TRIO, TRIP10, TRIR, TRMT44, TRPC1, TRPM1, TRPM2, TRPM4, TRPV1, TRRAP, TSNARE1, TSPAN1, TSPAN15, TSPAN16, TSPAN18, TSPAN9, TSPEAR, TTC23, TTLL3, TTLL6, TUBA1B, TUBA3D, TUBA3E, TUBAL3, TUBB8, TUBGCP2, TUG1, TXNDC5, TXNRD2, UBAP2L, UBE2E2, UBE2E3, UBE2G2, UBE2I, UBE2J2, UBE2O, UBE2W, UBR3, UBTD1, UCKL1, UFC1, UFSP2, UGP2, UGT2B15, UHRF1, UIMC1, ULK4, UMODL1, UNC119B, UNC13A, UNC79, UNG, UPF1, UQCC4, USH1C, USH1G, USP49, USP7, UST, UVRAG, UVSSA, VAC14, VAMP5, VARS1, VAV2, VDAC1, VHL, VIPR2, VKORC1L1, VNN1, VPS13A, VPS26C, VPS52, VPS53, VSX2, VWA3A, VWA3B, VWA7, VXN, WARS1, WDFY3, WDR17, WDR18, WDR20, WDR24, WDR27, WDR36, WDR41, WDR86, WDR90, WFDC6, WIPF3, WIZ, WNT10A, WNT7A, WNT7B, WRAP73, WWC2, WWOX, WWP2, WWTR1, XAB2, XCL2, XXYLT1, XYLT1, YBEY, YIPF1, YJEFN3, YWHAQ, YY1, ZAP70, ZBBX, ZBTB20, ZBTB38, ZC3H11A, ZC3H18, ZC3H3, ZCCHC24, ZCCHC7, ZDHHC14, ZEB2, ZFAND1, ZFAT, ZFP2, ZFPM1, ZFYVE28, ZHX2, ZIC5, ZIM2, ZMAT2, ZMIZ2, ZMPSTE24, ZNF117, ZNF135, ZNF146, ZNF155, ZNF19, ZNF232, ZNF266, ZNF286A, ZNF311, ZNF37A, ZNF383, ZNF391, ZNF407, ZNF443, ZNF488, ZNF490, ZNF492, ZNF517, ZNF543, ZNF556, ZNF573, ZNF578, ZNF582, ZNF599, ZNF669, ZNF697, ZNF714, ZNF716, ZNF718, ZNF783, ZNF787, ZNF813, ZNF831, ZNF862, ZNF879, ZRANB1, ZSCAN12, ZSCAN2, ZXDC, ZYX, ZZEF1

Column: 13073_2015_209_MOESM1_ESM.xlsx-Table_S11-Unnamed_1
Genes (524): ABAT, ABCD1, ABHD17B, ABTB3, ACOX3, ACP5, ACRBP, ADA2, ADCY4, ADISSP, ADK, ADTRP, AFAP1, AGBL5, AGPAT2, AGTPBP1, AKAP19, AKT2, ALCAM, ALDH9A1, ALOX12, AMDHD2, ANKRD55, ANPEP, APBB1IP, AQP10, ARMC10, ARMCX3, ARSB, ARSD, ASPH, ATF5, ATG4B, ATP5F1E, ATXN1, AZU1, B3GAT1, BLVRB, BPI, BST1, C11orf21, C1orf115, C9orf72, C9orf78, CACNA1I, CACNA2D2, CACNB1, CALHM2, CAMK2D, CAPN15, CARNS1, CASP5, CBX4, CCDC146, CCDC163, CCDC50, CCDC82, CCR8, CD163, CD177, CD19, CD22, CD248, CD300LF, CD302, CD38, CD3D, CD59, CD68, CD72, CD79B, CD83, CD9, CDA, CDC37L1, CDK10, CEACAM8, CENPB, CEP19, CFAP36, CFAP45, CHMP2B, CLEC1B, CLEC2B, CLEC4C, CLN6, CLSTN3, COCH, COL18A1, COL6A2, COMTD1, COQ5, CORO7, COX14, COXFA4, CPED1, CPNE1, CR2, CREBBP, CRISP3, CRTC1, CSGALNACT1, CTDP1, CTDSP1, CTSF, CUEDC1, CUL7, CXCL5, CXCR6, CXXC5, CYB5R3, CYP27A1, CYP2S1, DAD1, DCAF4, DCXR, DDX11, DEFA3, DNAAF11, DYRK1B, ECE1, EEF2K, EFHD2, EHD3, EIF2AK1, EIF4E3, ELANE, EMB, ENKUR, ENOSF1, EOMES, EPB41L2, EPHB4, EPSTI1, ERCC3, ESF1, EVI2A, EXT2, F5, FAAH, FAAP100, FANCA, FBXL8, FBXW5, FCER2, FCGR3B, FCRL2, FCRL6, FGFBP2, FGR, FMN1, FNBP1, FOLR3, FPR2, FRMD4B, FRS3, FSCN1, FXR1, GALNT6, GBP2, GBP5, GDI2, GFI1, GGA2, GGNBP2, GK5, GLIPR1, GNA12, GNG11, GOLM1, GPA33, GPATCH3, GPR137, GPR15, GPR171, GPR68, GPX3, GRAMD2B, GRAP, GRAPL, GRINA, GSTM3, GSTM4, GTPBP3, GTSF1, GZMH, H2AC6, H2BC11, H2BC17, H2BC5, H2BC9, H3C10, H4C8, HAGHL, HDAC2, HERC6, HMCES, HMGN1, HMGN4, HMGXB4, HNMT, HNRNPH2, HNRNPR, HSD17B12, ICAM1, IER5, IFI27, IKZF2, IL17RA, IL1RAP, INAFM1, INF2, IPCEF1, IPMK, ITGB2, ITGB3, ITGB7, KATNB1, KBTBD11, KCNH2, KCNMB3, KCTD11, KCTD15, KIAA0513, KIAA0930, KIF16B, KIR2DL3, KIR3DL1, KRT23, LACTB, LAPTM5, LASP1, LCN10, LCN2, LDOC1, LEPROT, LGALS8, LGALS9, LGALSL, LGR6, LILRA1, LILRA4, LIMK1, LLGL2, LMAN2, LMF2, LMNB1, LOXL3, LPCAT1, LPIN2, LRRC28, LTBP1, LTBP4, LYPLAL1, MAD2L1BP, MAP3K20, MAPK14, MATK, MAX, MCM4, MCOLN1, METTL21A, MFAP3L, MFF, MKNK2, MMP24, MPP7, MPZL1, MRPS16, MS4A3, MSANTD3, MTHFR, MTIF2, MTLN, MXD4, MYL5, NAGA, NAPRT, NBPF14, NCAPD3, NCOR2, NDUFV2, NECTIN2, NEIL2, NEXN, NFIX, NFKB1, NHERF1, NIBAN1, NIBAN3, NID1, NINJ2, NLRP3, NMRK1, NMUR1, NOMO3, NSG1, NT5C3A, NTAN1, NUDT2, NUP133, OAS1, OBSCN, ODF2, ODR4, OXNAD1, P2RX1, PACS1, PAGE2B, PAPSS1, PARP14, PARVB, PASK, PAXX, PCBP1, PCK2, PCNX3, PDE4A, PDGFB, PDK2, PDZD4, PGAM2, PID1, PIEZO1, PINK1, PIP4K2C, PKIA, PKIG, PLAGL2, PLBD1, PLCH2, PLEKHG3, PLIN2, PLOD1, PLRG1, PMM2, PNKP, POGLUT3, POLI, POLR2B, POT1, POU2F2, PPA1, PPFIBP2, PPIP5K1, PPP1R14A, PPP1R35, PPP1R37, PPP6R1, PRDX3, PRF1, PROK2, PSENEN, PTK2, PTPRM, QTGAL, R3HDM4, RAB11B, RAB6D, RAC2, RAI1, RAPGEFL1, RBM3, RBM7, RBM8A, RCL1, RETN, RETREG1, RFWD3, RFX1, RGL4, RGMB, RGPD5, RGS10, RIGI, RIN1, RNASET2, RNF125, RNF215, RNPEPL1, RPA2, RPA3, RPS15A, RTN1, RTN4IP1, RUFY1, RWDD1, S1PR3, SAMD9L, SCAMP4, SCARB1, SCFD2, SCML4, SCO2, SCOC, SCRIB, SELL, SEMA4B, SERINC2, SH2B2, SH2D1B, SHTN1, SIDT2, SIGLEC1, SIGLEC14, SLA2, SLAMF1, SLC15A3, SLC1A4, SLC22A4, SLC23A2, SLC25A3, SLC25A6, SLC2A3, SLC35A5, SLC35E2B, SLC38A12, SLC43A2, SLC43A3, SLC49A4, SLC52A2, SLC67A1, SLC75A1, SLC7A7, SMAD1, SMDT1, SMG5, SMPDL3A, SNX17, SORD, SOX13, SPATC1L, SPG7, SPIN4, SPINT1, SPON2, SPSB2, SRD5A3, SRRM1, SSBP4, STAB1, STAP1, STARD8, STBD1, STK35, STS, SULT1A2, SUPT20H, SVIP, TARP, TAX1BP3, TBC1D24, TBC1D9, TCL1A, TCTN1, TDG, TFAM, TGFBI, TGM3, THBD, THOC7, TKTL1, TMA7, TMC6, TMEM121B, TMEM140, TMEM176A, TMEM176B, TMEM185B, TMEM70, TMLHE, TNFRSF18, TNFRSF9, TOX, TPGS1, TRAK2, TRIM5, TSC22D1, TSC22D4, TSPAN18, TTC16, TTC9, TTYH2, TUBB1, TUBB2A, TUBB2B, TUBB6, TXK, TXNRD1, UBALD1, UBASH3B, UBE2D1, UBE2E1, UCK2, UPK3A, USP53, VASH1, VDAC3, VDR, VPREB3, VSTM1, WARS1, WBP2, WRNIP1, XPO7, YJU2B, YWHAH, ZBTB47, ZBTB7A, ZC3H12A, ZHX2, ZNF136, ZNF14, ZNF185, ZNF197, ZNF23, ZNF251, ZNF28, ZNF296, ZNF431, ZNF438, ZNF853, ZNF865, ZNHIT3
